Paper: PMC9569532
Source: Rummagene, which extracts columns of genes from supplementary tables. Genes are given as human symbols even where the study used another organism, and not in the table's order.

Column: ijms-23-11929.nxml--Gene_Symbol
Caption: together with fold changes, corresponding p values, and relevant biological processes, are shown in **Table 2**  List of proteins differentially expressed in the liver grafts of patients developing early AKI compared to liver grafts of patients with uneventful courseSAA2EPXCOL3A1PLA2G2AACTA2SCARB2GSTA2CTSFPRPHMYH11BGNTPD52PRELPCTSZCPQSNCGPLD3SEPTIN11DPP4FBLN5GALCDNASE2FUCA2MFAP2ANPEPCD44CTSCGGT1VAMP7BST2HSPB6VAT1MAN2B1GUSBSGSHSPNS1AOC3ARL8ACTSAPECAM1NAGLUENDOGSLC22A3FUCA1CD47SLC25A12GLB1NDUFA11LRRC25GPX1NCSTNSFXN2RTN4GLTPSIGLEC9ITGA5COX5ASTAB1NDUFA6UBA3COQ10BNDUFB5NDUFS2ND5EHD2NDUFS1GPX4PLCD1NDUFA12NDUFS3NDUFB6NDUFB4TOM1L2RAB9ANUP210ARPC1APLSCR1NDUFA2TM9SF3COX6CRNF170API5DPM3PA2G4DYNLL1IGBP1MOGSSLC27A3FARSAPGGT1BGPS1ATL3ANP32BRPEARHGAP35LRRFIP2SYNCRIPCUL4ATMX3CAPRIN1MOV10GPHNRPLP2RCN2INPP5KVAMP8ARHGEF10LCGNMCCEIF2B3SULT2A1ERHSH3KBP1ADCY6KIF5BACTR10ENOSF1TUBA1CBAK1EXOC3L4FAF1THRAP3VIPAS39SYAP1TAPBPLCHMLPIN2SLC25A46APOA2LEMD3APOA1GBP2P4HA1PARP4SLC13A3
Genes (135): FBLN5 CHM RPLP2 CTSZ TOM1L2 MT-ND5 BAK1 GPX1 BST2 NCSTN RTN4 ARHGEF10L ADCY6 GLB1 SH3KBP1 SLC25A12 COX5A CD47 GUSB MCC API5 PECAM1 MOGS EHD2 LRRFIP2 CD44 ACTR10 VAT1 SLC27A3 SEPTIN11 DPP4 DNASE2 SCARB2 MFAP2 SFXN2 FAF1 GBP2 ARPC1A COX6C NDUFA12 NAGLU CTSA RCN2 GPX4 IGBP1 THRAP3 STAB1 BGN PLA2G2A NUP210 ERH PA2G4 NDUFS2 TAPBPL SIGLEC9 FUCA2 SYAP1 SNCG SULT2A1 ITGA5 EXOC3L4 TMX3 PLD3 VIPAS39 LRRC25 EPX GSTA2 PRPH CPQ KIF5B RAB9A VAMP8 MYH11 CGN INPP5K P4HA1 NDUFS3 SLC13A3 SLC22A3 UBA3 NDUFB6 GPS1 PGGT1B LEMD3 RNF170 DYNLL1 NDUFS1 CUL4A RPE CTSF ARL8A ENOSF1 VAMP7 NDUFB5 CTSC APOA1 FUCA1 SYNCRIP TUBA1C APOA2 PARP4 GGT1 MAN2B1 CAPRIN1 GLTP NDUFA6 GALC FARSA LPIN2 PLCD1 ENDOG EIF2B3 SGSH COQ10B NDUFA11 GPHN ATL3 HSPB6 NDUFA2 DPM3 ARHGAP35 SAA2 ACTA2 NDUFB4 TM9SF3 ANPEP SLC25A46 SPNS1 ANP32B PRELP PLSCR1 MOV10 TPD52 COL3A1 AOC3
